Paper: PMC11730510
Gene lists read by software from the paper's tables and supplementary files (Rummagene). Names were converted to human gene symbols, whatever the organism studied; row order is not kept.

Column: 13023_2025_Article_3542.nxml-Table_3-Unnamed_4
Genes (9): MITF, PEX1, COL4A5, COL11A1, USH2A, SDCCAG8, CEP250, ABHD12, OPA1

Column: 13023_2025_Article_3542.nxml-Table_5-Gene
Genes (14): COL4A5, COL11A1, PEX1, USH2A, USH1G, MITF, CEP250, MYO7A, SDCCAG8, CDH23, COL4A4, ABHD12, ARSG, ADGRV1
